Paper: PMC10023401
Gene lists read by software from the paper's tables and supplementary files (Rummagene). Names were converted to human gene symbols, whatever the organism studied; row order is not kept.

Column: v1.xml-Table_3-Gene
Genes (9): TPH2, COMT, DBH, DRD3, BDNF, SLC6A4, OPRM1, MAOA, HTR2A
